Paper: PMC7369367
Source: Rummagene, which extracts columns of genes from supplementary tables. Genes are given as human symbols even where the study used another organism, and not in the table's order.

Column: ijn-15-5005.nxml--Gene
Caption: CYP2D6, NAT2, NQO1, CE, UDPGT1A1, and mEH, in addition to the housekeeping gene GAPDH (**Table 1**)  Sequences of Primers Used for the Real-Time PCR AnalysisCYP1A1CYP2E1CYP2D6CYP3A4NAT2UDPGT1A1CEmEHNQO1GAPDH
Genes (7): NQO1, CYP2D6, NAT2, CYP1A1, CYP2E1, CYP3A4, GAPDH
